Gene lists read by software from the paper's tables and supplementary files (Rummagene). Names were converted to human gene symbols, whatever the organism studied; row order is not kept.

Genes (5): ABCC3, CFTR, KRT19, SCTR, SLC10A2
Column: 41598_2018_Article_29464.nxml--Primer
Caption: were measured by quantitative reverse transcription-polymerase chain reaction (qRT-PCR) analyses (Fig. 5) using Ck19, Mrp**2**  Primer sequences of specific biliary markers utilised in qRT-PCR assaysβ-actinCK19MRP2MRP3ASBTCFTRSCTR

Paper: PMC6056467
